Paper: PMC8552148
Gene lists read by software from the paper's tables and supplementary files (Rummagene). Names were converted to human gene symbols, whatever the organism studied; row order is not kept.

Column: JEM_20211872_TableS1.xlsx-CHIP_Numbers-Gene
Caption: older age and history of smoking (Genovese et al., 2014; Jaiswal et al., 2014; **Table S1**)  lists UK Biobank cohort characteristics and shows a comparison of baseline characteristics and CHIP calls  Click here for additional data file
Genes (55): ASXL1, ASXL2, BCOR, BCORL1, BRAF, BRCC3, CBL, CBLB, CREBBP, CTCF, CUX1, DNMT3A, EP300, ETNK1, ETV6, EZH2, FLT3, GATA2, GNAS, GNB1, IDH1, IDH2, IKZF1, IKZF2, JAK2, KDM6A, KIT, KRAS, MPL, NF1, NRAS, NXF1, PDS5B, PHIP, PPM1D, PRPF8, PTPN11, RAD21, RUNX1, SETBP1, SETD2, SF3B1, SMC1A, SMC3, SRCAP, SRSF2, STAG2, SUZ12, TET2, TP53, WT1, YLPM1, ZBTB33, ZNF318, ZRSR2
